Paper: PMC5347774
Source: Rummagene, which extracts columns of genes from supplementary tables. Genes are given as human symbols even where the study used another organism, and not in the table's order.

Column: oncotarget-07-83342-s003.docx-0-Ensembl_ID
Caption: 68 upregulated genes were differentially expressed in FLO-1LM compared with parental cells (Supplementary Tables S2–**S3**)
Genes (48): MME PLD3 PAM TDRD9 TUBB TPT1 GAPDH ADGRL2 RPL8 CCL2 RPS10 CDKN3 SLF1 SYTL2 PTPRK EEF2 CSE1L NR2F1 CLNS1A TRIP6 CENPE SYNE1 FKBP10 TMEM253 EIF3E TPM4 CCDC90B RCAN1 POT1 MAN1A1 RBBP8 AMPH TMEM123 ANTXR1 MFAP2 HSP90AA1 OTULINL NARS1 DAB2 RPL26 MYO1C RAP2A CUL4B TMEM97 RND3 FTL RPL15 RPS24

Column: oncotarget-07-83342-s003.docx-0-Gene_name
Caption: 68 upregulated genes were differentially expressed in FLO-1LM compared with parental cells (Supplementary Tables S2–**S3**)
Genes (58): RPL26 HSP90AA1 RBBP8 MT-CYB MFAP2 MYO1C ANTXR1 RCAN1 POT1 GAPDH TMEM253 CLNS1A MT-CO3 FTL MT-ND4 TRIP6 PTPRK TUBB CCL2 NR2F1 DAB2 EEF2 EIF3E AMPH RAP2A RPL8 RND3 CENPE RPS10 CUL4B MT-ATP8 RPS24 MT-ND5 MT-ND2 PLD3 SLF1 TPM4 PAM MT-ATP6 RPL15 TDRD9 TPT1 MT-CO2 CSE1L SYNE1 SYTL2 TMEM97 MT-ND1 CCDC90B NARS1 MME TMEM123 CDKN3 OTULINL MAN1A1 MT-CO1 ADGRL2 FKBP10
